Paper: PMC4373107
Source: Rummagene, which extracts columns of genes from supplementary tables. Genes are given as human symbols even where the study used another organism, and not in the table's order.

Column: 12943_2015_328_MOESM2_ESM.xlsx-Sheet1-Gene
Genes (980): WNK4, WWC1, OASL, PLXNC1, ITGB3, PDGFRA, IL21R, MPZL2, ADNP2, GJB1, NCF1, CMTM5, GABRA3, RBP5, CMTM1, ST6GALNAC3, IFI44L, BMP8B, CLEC1A, ABCA8, COMP, MBP, GAS2L1, RAB11FIP4, PRODH, GOLM1, CREB5, S100A4, CD6, ASB13, TUB, CYTL1, PIP4K2A, TF, ARHGAP30, PTGES, CD8B, DAB2, BCHE, RASSF5, MEOX2, ADGRG6, RGS20, IL17D, CCHCR1, RARRES1, RTN4RL1, CYB5R2, CDH3, COL22A1, CD79A, HSPB6, SHC2, NOX4, MSMP, COL9A2, TNFSF13B, ENTREP1, TSPYL5, FMN1, CSF2RB, SERPINE2, RFTN2, SOX9, SPOCK2, APOC2, GOLGA7B, EML1, DENND2D, COL5A2, GPR34, SIGLEC10, CDH2, LILRB1, CTLA4, S100A16, STK32A, HASPIN, PGAP1, CD27, SERP2, PLEKHB1, OLIG1, MAP9, SPRY4, MAPK4, RNF182, ABCA6, TGFBI, TICAM2, GPR183, SPARCL1, EMILIN1, FBXL7, SECTM1, SLC26A2, RAB33A, HOXC11, SNED1, CABLES1, HLA-DQB1, DSG2, CPN1, SLC45A2, OSCAR, LRRN4CL, IL32, HMCN1, SYK, SLC2A5, MYO10, PIK3CD, TAF10, SFRP4, PCOLCE2, XCL2, BIRC7, TAGAP, CILP, ZNF320, GPC6, CCR5, PIR, PLA2G2A, KIAA1755, C1QTNF3, ITIH5, SLAMF9, PSCA, S1PR4, PNMA2, HSD11B1, SARDH, TPK1, CCL4, APCDD1, SNAI1, SCIN, ELOVL2, KLF11, PPP4R3A, MPZ, CYP1B1, C1S, HOXC10, OAF, DOCK4, RND2, PTPRH, GXYLT2, CFI, ABCC2, CHI3L2, OPLAH, AMPD3, SORCS1, TMEM158, MYH14, FANCE, PLBD1, AS3MT, GZMM, GDF1, EPHB3, GNAO1, EYA1, B3GNT5, SCHIP1, ATP2A3, ACKR1, PTPN6, CRYAB, CSGALNACT1, CSAG3, SOCS1, CD48, POU3F2, CIITA, FLRT2, STAP2, GNAZ, SAMSN1, LGI3, CTSW, MARCO, ANKRD22, IGFBP6, ATP8A1, MTUS1, PRR4, ROPN1B, CD53, ASPA, CCL14, CDKN2B, RAMP1, GNLY, B4GALNT4, CEACAM1, BMP6, ADAM23, MT1M, MYO5B, MAPK13, PLXNB3, LIAS, RASD2, PDE9A, PTK7, USP51, MCOLN3, FCGR2A, MLPH, HSPB2, BAIAP2L2, C14orf132, SLAMF8, LAIR1, DYNLT3, TRIM26, PYHIN1, CD209, SUSD3, HLA-DRB5, TUSC3, KCNQ5, NME5, MAGEC2, SNAI2, SP140, KCNAB2, PRKAR2B, MANSC1, MMP16, FBLL1, GZMB, IL16, SHC4, NPTX2, BCL2A1, PLEK, CDK2AP1, IL2RB, HOXB13, TMEM171, CCL8, BIK, CCDC69, PLCG2, KDM5D, NTN4, MCAM, CA14, ZNF704, RUNX3, ADRA2A, FOXF2, IGFBP3, SH2D1A, CSPG5, SLC16A4, PTGIS, SLITRK2, COMTD1, SLC1A1, HLA-DOA, CMBL, FABP4, AQP3, CDCP1, RSAD2, SIGLEC9, VGF, COL10A1, SLC22A17, LIF, FASN, KCNK2, EVI2B, CSAG1, CDCA7L, LOXL4, ARL4D, TMX4, MFAP4, COL3A1, CD5, AMOT, PI15, HAMP, HLA-DQA2, PTPRC, SERPINA5, HES4, ZNF256, PDCD1LG2, MAGEA12, KCNN4, SDS, LPAR1, MGP, LAMA4, GOLGA8A, SSX2IP, GREB1, CDH19, PSAT1, CCR7, RCN3, HVCN1, LILRB4, CRABP2, CHADL, ZIC1, S100A1, ANGPT1, PIK3R5, ABI3, BCAP29, CD52, PPP1R3C, EXD3, SEMA5A, SUOX, CHST6, CORO2B, CD2, UCN2, CPNE7, POU2AF1, HSPB8, ALDH1A3, FZD9, SLA2, NR4A3, STX11, TMPRSS5, TYRP1, FAM53B, ATP10B, COL9A3, FNDC1, SLC24A5, PDGFC, TNFRSF19, GIMAP7, ROPN1, CKB, C1QL1, TM4SF1, BCAN, KCNS3, FBP1, MT2A, UBQLN4, DNAJC22, GAPDHS, SGCE, UGT2B7, TESK2, ADGRL4, HOXA11, COL11A1, MFAP2, EPM2A, RAB3A, TC2N, ATP1B2, CPA2, PYROXD2, GOLGA5, CETP, ZEB1, BLNK, GJA3, CCL21, COL14A1, FAM81A, HOXD3, PCDHB14, PODNL1, KLF14, PDGFRL, LIMS2, SELPLG, IL4I1, PLCB1, NPM2, COLEC12, FGFBP2, TPD52L1, FAM167B, RCSD1, HOXB2, RSPH9, PHYHD1, ITGAL, SIPA1L2, ITGA11, IL33, CYP7B1, MT1E, RTN4R, RTTN, SLC27A3, SLA, THBS4, FAM86B1, CHRDL1, MT1A, E2F2, PLAU, MXRA5, IKZF1, IL12RB1, CD300LF, RIPK4, GPR155, CCN5, SNX10, PRF1, TM4SF19, REEP2, ITGB2, ARHGEF35, NDRG1, CAPS, MATK, EXTL1, INPP5D, ISG15, TSPAN10, ANKRD9, SULT1C2, CCL18, TIAM2, COL5A3, GPR84, EHD3, IRF5, SLC26A4, DHRS12, PARD3, FCMR, ERRFI1, GOLGA8B, SERPINB9, SATB1, CORO1A, ATP1B1, CST7, DOK2, VCAN, NKG7, RAC2, AGT, ACAP1, JAML, POU3F3, REP15, EPSTI1, C16orf54, HLA-DRA, LUM, TRIM9, MAGED4B, CCL5, S100B, SLCO4A1, MAGEA2, EDA2R, PHKA1, NID1, ETV1, OCA2, DPY19L1, KLRB1, POU3F1, EMB, TFPI2, SOX10, SEMA3C, OLR1, IL13RA2, SPI1, AFAP1, SYNM, JCHAIN, RXRG, GLIPR1, P2RY6, DIPK1C, PRRX1, BIRC3, CSTA, IL10RA, STK17B, RBP7, FAM178B, HEY2, ADAMTS2, CITED4, ADRA2C, FYB1, CADM1, RLBP1, DLL3, KREMEN2, CDH1, PHACTR1, LINGO1, SDC2, BST2, TUBB2B, STK32C, HSPA2, NKAIN4, CXCR3, SFRP1, TNFAIP6, CCL19, TPSAB1, CCL13, CYTIP, IRF8, ITM2A, MAGEA3, PDIA4, MRC2, FAM20A, SELL, SFRP2, ITGA2, CADM4, PHF14, CYGB, SLC37A3, BCL7A, PAG1, SPN, FMO1, CD7, RHOBTB1, CDH13, UGT8, SIGLEC7, CD3E, DUSP8, RADX, SPP1, MELTF, SPINT1, FABP7, CLEC7A, PPP2R2B, TFAP2C, SLC47A1, HS3ST1, PYGL, BFSP1, ME1, USP18, FGR, SLAMF6, TOX, POSTN, MIA, ZNF90, SIGLEC14, CNFN, TNNT1, MINDY2, SOX6, FGFRL1, FMOD, GLT8D2, VAV1, TBX3, TRAM1L1, STEAP3, MDC1, CTXN1, CXCR6, CD180, PTPRU, SH2D2A, RAB32, PSTPIP1, CD3D, STK26, ABI3BP, PMEPA1, RPS4Y1, CD96, ITGB7, HOXA7, ITGA4, F12, TENT5A, PYGO1, LCK, SHISA2, SH2D4A, FAM171A1, THNSL2, SLC38A5, TIGIT, SLC16A6, NCAM1, FZD1, BCAT1, TBXAS1, RFLNB, ZNHIT2, BOK, RGS1, SLC7A11, HK3, MMP9, PLPP2, KCNE4, LAD1, DOCK2, SRPX2, BIN2, EFS, ALX1, ETS1, APBB1IP, PCDHGA12, DCN, DCT, DAXX, MAL, ST14, PGCKA1, TNFAIP8, CD72, GDF15, SULF1, TIMP1, EAF2, SEMA3A, NGFR, IGFBP2, NCKAP1L, LSP1, AOAH, AIM2, TENT5B, PTPRCAP, CCDC74A, FBLIM1, ALDH1A1, SPTBN2, B3GNT7, MICAL1, RASAL3, ZNF280A, GZMH, S100A2, IMPA2, TRIL, LRP3, COL1A1, BEND5, NFE2L3, IRF4, MLANA, PRR7, GZMK, GIMAP1, LYPD1, ALOX5, CDC42EP5, ADAMDEC1, CRISPLD2, PPP1R9A, MAP1A, ITGA10, ASPHD1, ACSL3, C10orf90, HOXA4, IL18, CLDN11, CLEC10A, AHR, DNALI1, SLC5A3, EFEMP2, NPAS2, RASGRP1, NRTN, HOXB9, SPRY1, LGALS2, DUSP15, TPCN2, PHGDH, CD200, GPR143, EDNRB, TSTD1, FAM3C, ARSG, HAUS5, RBP1, PLEKHH1, CFD, SLC13A3, MYO1F, AFAP1L2, RHOH, PLD4, OR2A7, LILRA5, TYR, LAG3, DKK3, THBS2, IL2RG, HLA-DQA1, SERPINA1, TNFRSF14, FRMD5, CXCL13, TUBA4A, FPR3, NLGN1, SLC26A6, LOXL3, ANTXR2, CHL1, HCN2, AXIN2, GYG2, CST1, RPP25, RFX2, RETREG1, TRPM1, FCRLA, HIP1, PTPRZ1, ARHGAP9, IGSF3, P3H2, QPCT, TMEM87B, SLC44A3, TESC, FST, CCL17, CD38, TFAP2A, MAOB, H2AC8, GADD45G, VSTM2L, C1R, SNTB1, LRATD2, PTPN13, HSBP1L1, HOPX, EFHD1, EGR3, LOX, GPC4, PDCD1, ANGPTL2, CSPG4, DIRAS1, SERPINA3, COL12A1, CNIH3, CTHRC1, MGLL, BCL2, TRIM6, SSPN, RNF43, PTPN7, GMPR, GIMAP5, PRICKLE2, PDLIM4, PCOLCE, ESM1, TSPAN13, EIF1AY, BATF, CD247, GPR37, HPGD, CALU, LY86, TRIM63, PSTPIP2, DDIT4L, PLA1A, SPRY2, APLP1, CARD11, KCNJ10, IL2RA, DUSP6, HOXD1, ETV7, P2RY13, GPRC5A, CALHM6, SIT1, PRKAG2, AKAP6, HACD1, SLC2A10, CLMB, SLAMF7, TLR2, TNFSF12-TNFSF13, ZBED3, PLEK2, CASP1, LILRB2, SASH3, SORL1, PPARGC1A, PLA2G2D, COL1A2, GJA1, PVRIG, FZD6, S100A8, RNASE1, LAMP3, APOL4, MEGF10, GPR68, CRTAC1, IRX6, RUNX1, RELL1, GJB2, CFH, CLDN1, STC1, ZAP70, TPSB2, MAP4K1, ANKH, PPP1R9B, CXCL1, SLAIN1, DIPK1A, C7, ANGPT2, FBN1, MAGEA6, ASS1, LY96, CXCL14, TUBA8, PDE6G, SEMA3D, IL6R, FCGR2C, FOLH1, ITK, MYO1G, MFAP5, ZNF296, MRAP2, PPFIBP1, PSMB9, FKBP10, SCRG1, DUSP5, ARHGAP15, SLC6A17, SOD3, BICDL1, KLHDC7B, MAGEA1, AMIGO2, FABP3, BAALC, LGI4, TOX2, KIAA0040, ELN, INHBA, CLU, GZMA, IQGAP2, HSPA6, L1CAM, PWWP2B, ADAMTS9, FGF2, MOXD1, IGF2BP2, RCN2, ANGPTL7, MRGPRF, TMEM163, MDFI, EEF1A2, ADCY1, LRRC61, CXCL9, CDKN2A, FCN1, GLDC, RCOR2, B4GALT6, EBI3, PLOD2, SLC38A1, PRKCB, SPON1, GBP5, ST6GALNAC5, PHF7, FAP, CLEC2B, HOXA3, SIRPG, PTGER4, TRPV4, PTN, TGFB3, NCF4, LAT, TFAP2E, HLA-DMA, IDO1, PAX3, RASD1, TRAF3IP3, ADAMTS4, AEBP1, RIN2, SEMA6A, ACSL5, FIBIN, GPR132, KHDRBS3, SCUBE2, TCF19, HPDL, NUAK2, ARHGAP25, GSTT2, CCL4L2, PLA2G7, LAT2, HOXC13, TMT1B, PDK4, CYP2J2, HEY1, TBC1D10C, UBD, DDX3Y, FRAT2, GALNT12, CYBRD1, BEST1, FCGR1A, APOD, CGN, ADA2, CD8A, AZGP1, GSTT1, FCHO1, SCCPDH, CA12

Column: 12943_2015_328_MOESM1_ESM.xlsx-Sheet1-Gene
Genes (689): ABCA2, SLAIN1, ANGPT2, MANBA, NID1, ENTHD1, JUN, FAM149A, AIFM2, NME1-NME2, TCEAL4, ALDH5A1, HFE, ST3GAL6, SCIN, GRIN2D, NINL, STAM, STK39, ENDOG, KLHL17, GNG7, SLC68A1, IFT122, TRIM63, PCSK2, PRRX1, LEF1, ZNF142, NUPR1, GBP3, ZNF511, ST3GAL5, INO80B, RAMP1, WNK4, HIBCH, NT5E, RAC3, ASRGL1, HOXB2, TRIO, EGFL8, INTS4, SORL1, UNC93B1, SPARCL1, KCNS3, TIGD5, TBL1X, PM20D2, FAM111B, GLB1L, POLL, NPHP4, C1QL1, CCDC50, MAP3K20, MSRB3, ENPP1, TBC1D2B, C1orf115, KHK, HPGD, KLF6, TCIRG1, FSTL3, ATE1, BAZ2B, ATP1B1, POPDC1, BFSP1, DCLK1, WDR83, GATD1, RPS27, IRS1, POU6F1, IGFBP5, DUSP8, PRKAR2A, SPRY1, UGCG, PCGF6, HMGN5, APBA2, DBN1, RGS20, CFI, NR4A1, PLXNA3, FRMD5, DOCK1, ZNF496, CPM, PCDHGA12, CDK6, KCNAB2, NFKBIZ, TCF3, PDGFD, RAB3IL1, PRODH, PAQR8, FBXL15, RASIP1, PLA1A, TIPE1, POLR3A, GLI4, GLIS2, CHST3, RDH10, CMBL, DIRAS1, BIRC7, KCTD17, ZNF689, CALHM2, ADCY1, MYH14, GALNT12, CARD6, REX1BD, RAB17, HACD1, SLFN12, RNF169, GNAO1, PITPNM2, ZDHHC24, PYROXD2, SUSD5, RIPOR2, MTHFD1L, ACTG2, DGKZ, FAM86B1, ZNF581, GXYLT2, LZTS1, OXCT1, THEM4, IVNS1ABP, CNIH2, DNMT3A, SH2B2, ITPR1, SLC16A3, KRCC1, PIGZ, CHN2, MLLT3, PLPP2, TENT5A, PLOD2, L1CAM, HSD11B1L, PLPPR2, SNED1, LRFN3, TYW1B, ZNF205, BOP1, SHMT1, PLXNC1, PTK7, EFNA5, P3H3, ZNF521, RAB20, NPR1, MREG, TMTC1, ARID3A, GPSM1, EGR1, MAPK8, ZNF623, GYG2, CEACAM1, PLA2G4A, PRICKLE2, COMTD1, GLDC, TBX3, PSAT1, BCOR, PARD3, TAFA5, DLG5, SGPL1, TEKTIP1, FRAT2, USP35, FSTL1, PDE3B, ZDHHC1, LRP3, TRA2A, MOXD1, TYRP1, KIF3C, TSPAN7, AKAP12, H2AC25, SPC24, BCAN, MED22, MFSD2B, PLEKHB1, MIB2, RGL1, MET, IL12RB2, TGFBI, TIPARP, LOXL3, PNMA8A, KLC2, LRRC8B, ALDH1A1, FOXF2, TSPAN10, C8orf48, PDE6G, GALNT3, SATB1, RTN4R, CADM1, DDX60L, CNNM2, ETV1, CBS, EMILIN1, DDX21, ZNF414, ECM1, DOCK10, NHLRC3, ADAMTS2, RPS4Y1, SLC2A6, REEP3, MAOB, FAM241B, ANTXR1, CLIP2, ASPHD1, PTPN13, ALKBH2, UBXN7, BEX2, NHEJ1, ANKRD16, ACP5, COL9A3, EGR3, WTIP, CPT1A, C1orf53, TDRD7, TPCN2, RCAN3, RETREG1, KLF16, MT1G, FZD6, S1PR2, TBC1D9, CDT1, SLC17A5, KCNE4, ROPN1, ERN1, NLGN1, NFIC, FBXL8, LARP6, ARL3, CDCA7L, MEX3A, NEU3, LRFN4, BMP8B, RTN2, CYP7B1, TPK1, LRRC3, LGI4, TMEM123, KCNN2, ZSWIM4, NSD2, RGS1, WLS, RNLS, TUSC3, ZDHHC2, ZNF844, ADCY3, CDR2L, C3orf18, NFIA, CCNJL, TNFSF4, PROSER3, SLC25A19, FANCL, SLC25A22, TRIM9, RNF182, GAPDHS, SNX10, ID4, FOXD3, SLC25A28, KRT8, TGFB1, TGFB1I1, LOXL4, LIME1, PIR, NQO1, ARSI, SELENBP1, SCD5, GSTM3, TSKU, WASF3, SNRPN, GAB2, MAGEA6, ITGB8, PELI3, TRNP1, CKB, PDZD8, ZNF653, ATP1B2, MAPK8IP1, GDF15, NF1, LRRC8C, CLCN5, AMOT, TMEM98, COX7A1, CPN1, RPL9, WFDC1, TTC39A, ZNF48, PALM2AKAP2, SLC29A4, CARMIL1, PCDH7, VGF, TOP1MT, SLCO4A1, ITPR3, LDHD, POLD1, FAM53B, PTPRG, NIPAL2, SPON2, XYLT1, UCN2, CADPS2, APLP1, FMO4, AVPI1, MAPK11, HOXC10, SLC44A1, PKNOX2, RAB11FIP5, TGFBR3, SLC27A3, MCOLN3, SLC25A10, FADS2, SERPINF1, SGSM2, ST6GALNAC3, STXBP6, SPP1, LMTK1, KLF11, IL27RA, MAP1S, WDR91, JAZF1, PRR5, OLFM1, EPDR1, RASSF2, CLIP3, KREMEN2, TPRN, PTP4A3, ABCA5, ALDOC, CTSO, B4GALNT4, ADGRG6, TAF4B, SORBS1, GASK1B, EDA2R, AIF1L, LRSAM1, NDST2, C3orf70, CHADL, GJA3, LRFN1, SAMD9L, ZNF580, DYNLT3, CD200, ELFN1, FAM50B, EXOSC1, PTPRH, MAGED4B, GALC, SLC16A4, KIFC2, MEIS3, FAM168A, CRTAC1, MEX3D, OTUD1, MLANA, CSPG4, MGST2, NBPF1, EPOR, TMEM120B, TMEM65, FAP, EFHD1, ARMCX2, CLIC4, ZNF71, MTHFD2, CDC42EP1, PLD6, PFKP, CRYAB, PCBP4, CNNM1, STK32C, CROT, CPA2, AMOTL2, MCM10, TLE2, IFT56, SLC2A10, CACNB3, CITED1, SNAPC4, ADSS1, ACSBG1, PTGDS, RLBP1, LRRC56, FBXW9, ASB9, DLL3, TMEM121, SERPINA3, MTUS1, DIPK1C, SYNC, CLMB, LAMC3, NECAB3, PPP1R12B, GPR37, OPHN1, ZNF251, TTC8, VAX2, S100B, RUNX3, IFI44, TCEA3, PDZD4, RAB38, STARD10, HSPB2, RCBTB2, SPEN, RGS10, F12, DIPK1B, MSRA, TSPYL5, PHYHD1, PCK2, STK32A, MAPK12, IL17D, ARSG, ZNF287, ALDH1A3, INSIG1, ARL5B, CX3CL1, STC1, OSBPL10, PLEKHH1, IGDCC4, PLEKHG2, ETV4, TRPM1, EPHX2, EFNB3, CHL1, OPN3, SYNM, MFSD6, SUFU, SH3RF3, FGFBP2, SYP, GRK4, NIBAN1, CDKN2A, TROAP, CYTL1, SMPDL3A, MAFK, LTBP4, NT5DC1, C14orf132, ARRDC4, DDX11, CA14, PTPRZ1, CENPV, SLC24A5, SLC45A2, PGAM4, FZD9, PRR4, SV2A, AFF3, SLC6A17, FAHD2B, UCHL1, GNG4, ALDH3B1, HOXA10, ZNF787, YJU2B, ACSL1, MAL, CCDC24, TRIL, ADAT3, RHOQ, CDH19, SNPH, TIGD1, FOSB, C10orf90, SSPN, OCA2, FAAP100, ST8SIA1, LRATD2, ASNS, PDLIM7, ATP10A, RTN4RL2, PDPR, GPC4, CORO2B, CTSK, CCNJ, PINX1, THNSL2, MIA, DNAI3, DMPK, SSBP2, PDLIM3, AUTS2, MFAP3L, AGAP1, ENPP2, HSD17B8, TNFRSF19, B4GALT6, FBLL1, TES, AGA, IL6ST, POFUT4, LSAMP, RELL1, LGI3, FRS3, GNG2, SHC2, KLHL35, PPP1R16A, ARHGEF35, GPM6B, ATG4D, MYH10, RAD21, BBC3, GTPBP3, NOS3, SLC2A8, KIF21A, ZNF90, ITGA10, DUSP6, PTRH1, ABCC2, FJX1, ANGPTL7, PITPNM1, PAK1, LRRN4CL, RFTN2, GPR143, MFAP2, DUSP15, ASB13, SLC35F1, HAS2, ANKRD13B, GPR155, FCRLA, EDNRB, HOMER3, PYGL, ZNF628, GADD45G, MT1M, GORAB, HSPG2, GNA11, FAM13A, MOCOS, GDF1, DCT, SKAP2, IRX6, CTXN1, TYR, AP1S2, P2RX6, SH3PXD2A, ANXA3, ATP9A, TUBA8, SCRN1, PRKX, BCHE, FBXL6, CBARP, FRMD4B, RNF43, TNFSF13, ELOVL2, ADGRL2, VPS50, ATL1, ISG20, SEMA3B, ARSL, APP, RABGAP1L, TUBB3, HYI, HOXC6, CPVL, TMT1A, REEP2, TMEM132A
